Paper: PMC11576925
Gene lists read by software from the paper's tables and supplementary files (Rummagene). Names were converted to human gene symbols, whatever the organism studied; row order is not kept.

Column: OncolRes-32-46191-s002.xlsx-Sheet1-Unnamed_3
Genes (90): MAP2 GPM6B FABP7 PRDX2 MAPT GCSH TSPAN7 GAP43 CCT6A MARCKSL1 GPM6A PMP2 NME1 CDK4 MAGED1 PSPH ATP1B2 BAALC PHYHIPL MRPS17 SLC22A17 CKB PCSK1N S100B CRYAB CDKN2C ATP6V0E2 MDK PTPRZ1 NFIX IGFBP2 LMO4 UCHL1 ETV1 NRCAM BEX2 RHOBTB3 TTYH1 BEX3 KCNQ2 ITGB8 SCD5 SEC61G NTRK2 SOX11 NOVA1 SOX2 MYL6B CTNND2 TUBA1A MLLT11 LANCL2 MLC1 FHL1 FXYD6 PTN AQP4 SOX9 POU3F3 OLIG1 TUBB2B MAGEF1 ALDOC IGFBP5 SCRG1 TSC22D4 FEZ1 DPYSL3 AGT CSPG5 BCAN PHKG1 NCAM1 FAM181B METRN STMN1 DDR1 ID4 NDRG4 SYT11 CCND2 PAFAH1B3 SRI NIPSNAP2 PTPRS EGFR BEX1 PFN2 SUMF2 TRIM9

Column: OncolRes-32-46191-s002.xlsx-Sheet1-Unnamed_4
Genes (98): HLA-DRA PLXDC2 HLA-DPB1 SPP1 CD74 FYB1 CTSB SYNGR2 FCGR3A ACSL1 STAB1 C1QB ELOA2 GPR183 SLC16A3 TYMP CD68 CD53 CXCL16 IER3 NR4A1 CD83 CXCR4 TGFBI S100A8 ARHGDIB LYZ FPR1 PLIN2 SLCO2B1 CCL4 S100A9 PLEK AIF1 CSF1R FCGBP FCER1G C3 ITGAX S100A4 MS4A6A LST1 ALOX5AP VAMP8 CYBA ITGB2 CYBB CCL4L2 HLA-DPA1 TREM2 MAFB APOC1 OLR1 FCGR2A CTSZ SGK1 SRGN DUSP1 HLA-DQB1 CAPG NR4A3 CEBPB A2M RGS1 THBS1 HLA-DQA1 MS4A7 MSR1 RGS10 C1QC LAPTM5 HLA-DRB5 HMOX1 HCLS1 C1QA CTSS SLC2A5 TNFRSF1B CCL3 PLAUR C5AR1 HLA-DRB1 TYROBP CD14 SLC11A1 IL1B HLA-DMB PADI2 CCL3L3 VSIG4 S100A11 CD163 HLA-DMA SERPINA1 IL1RN RNASET2 BCL2A1 LILRB4
